Source: Rummagene, which extracts columns of genes from supplementary tables. Genes are given as human symbols even where the study used another organism, and not in the table's order.

Genes (20): CCR3, CCR7, CD14, CD19, CD27, CD274, CD28, CD38, CD4, CD69, CD8A, CEACAM8, CR2, FCER2, FCGR1A, IL3RA, IL7R, MME, NCAM1, PTPRC
Column: JCMM-28-e18404-s001.docx-1-Targets

Paper: PMC11184936
